Gene lists read by software from the paper's tables and supplementary files (Rummagene). Names were converted to human gene symbols, whatever the organism studied; row order is not kept.

Genes (8): IRF5, KCNK17, MANBA, NKX2-3, PUS10, QRICH1, TANGO6, TNFAIP3
Column: 41467_2023_Article_36678.nxml--MTAG_PSC_R_Replication
Caption: to the traits for which LDSR has suggested strong associations with PSC susceptibility, showing h**2**  The MTAG-identified new associations of PSCGenePUS10QRICH1MANBAKCNK17TNFAIP3IRF5NKX2-3TANGO6

Genes (31): ATXN2, BACH2, BCL2L11, CCDC88B, CD226, CD28, CLEC16A, FOXP1, GPR35, HDAC7, IL2, IL21, IL2RA, INPP5A, IRF5, KCNK17, MANBA, MMEL1, MST1, NKX2-3, PRKD2, PSMG1, PUS10, QRICH1, SGSM1, SH2B3, SIK2, TANGO6, TCF4, TNFAIP3, UBASH3A
Column: 41467_2023_36678_MOESM19_ESM.xlsx-Table_S16-Unnamed_1
Caption: estimated the shortest distance (d) between drug targets and PSC candidate genes (Supplementary Data **16**)  Supplementary Data 16

Genes (163): ABCF1, ABHD16A, ADAD1, AGER, AGPAT1, AIF1, ALDH5A1, AMIGO3, APEH, ARIH2, ATP6V1G2, BAD, BAG6, BAK1, BTN1A1, BTN2A1, BTN2A2, BTN3A1, BTN3A2, BTN3A3, BTNL2, C2, C4A, C4B, C6orf62, CD28, CDC25A, CDHR4, CDSN, CELSR3, CFB, CISH, CLIC1, COL11A2, COL7A1, CSNK2B, CTLA4, CUTA, DAG1, DAXX, DCDC2, DDAH2, DDR1, DDX39B, DOCK3, DYRK1A, EHMT2, ERCC4, ESRRA, ETS2, FAT4, FERMT3, FGF2, FKBP2, FKBPL, FLOT1, FLRT1, GPANK1, GPSM3, GPX1, GSPT1, H2BC4, H2BC5, H3C4, HAS3, HFE, HLA-A, HLA-B, HLA-C, HLA-DMA, HLA-DMB, HLA-DOB, HLA-DPA1, HLA-DPB1, HLA-DQA1, HLA-DQA2, HLA-DQB1, HLA-DQB2, HLA-DRA, HLA-DRB1, HLA-DRB5, HLA-E, HLA-F, HLA-G, HMGN4, HSPA1A, HSPA1B, HSPA1L, IER3, IL2, IL21, IMPDH2, IP6K2, IRF5, KCNJ15, LAMB2, LITAF, LSM2, LST1, LTA, LTB, LY6G5B, LY6G5C, LY6G6C, LY6G6D, LY6G6F, MAPKAPK3, MDC1, MICA, MICB, MOG, MST1, MST1R, NCR3, NFKBIL1, NME6, NOTCH4, NRXN2, PBX2, PLCB3, PRDX5, PRKAR2A, PRKD2, PRRC2A, PRSS16, PSMB8, PSMB9, QARS1, QRICH1, RASGRP2, RHOA, RPP21, RPS18, RPS6KA4, RSL1D1, RXRB, SEMA3F, SHISA5, SKIC2, SLC26A6, SMO, SNN, SNTB2, SOCS1, STRN4, TAP1, TAP2, TCTA, TDP2, TNF, TNXB, TRAIP, TRIM38, TUBB, UBD, UBE2H, UQCRC1, USP4, VEGFB, VPS4A, WDR6, ZFP57, ZNF589
Column: 41467_2023_36678_MOESM10_ESM.xlsx-Table_S7-Unnamed_0
Caption: mapping of deleterious coding variants with the combined annotation-dependent depletion (CADD) score (posMapMaxCADD ≥ 12.3**7**)  Supplementary Data 7

Genes (161): ABCF1, ABHD16A, ADAD1, AGER, AGPAT1, AIF1, ALDH5A1, AMIGO3, APEH, ARIH2, ATP6V1G2, BAD, BAG6, BAK1, BTN1A1, BTN2A1, BTN2A2, BTN3A1, BTN3A2, BTN3A3, BTNL2, C2, C4A, C4B, C6orf62, CD28, CDC25A, CDHR4, CDSN, CELSR3, CFB, CISH, CLIC1, COL11A2, COL7A1, CSNK2B, CTLA4, CUTA, DAG1, DAXX, DCDC2, DDAH2, DDR1, DDX39B, DOCK3, DYRK1A, EHMT2, ERCC4, ESRRA, ETS2, FAT4, FERMT3, FGF2, FKBP2, FKBPL, FLOT1, FLRT1, GPANK1, GPSM3, GPX1, GSPT1, H2BC5, H3C4, HAS3, HFE, HLA-A, HLA-B, HLA-C, HLA-DMA, HLA-DMB, HLA-DOB, HLA-DPA1, HLA-DPB1, HLA-DQA1, HLA-DQA2, HLA-DQB1, HLA-DQB2, HLA-DRA, HLA-DRB1, HLA-DRB5, HLA-E, HLA-F, HLA-G, HMGN4, HSPA1A, HSPA1B, HSPA1L, IER3, IL2, IL21, IMPDH2, IP6K2, IRF5, KCNJ15, LAMB2, LITAF, LSM2, LST1, LTA, LTB, LY6G5B, LY6G5C, LY6G6C, LY6G6D, LY6G6F, MAPKAPK3, MDC1, MICA, MICB, MOG, MST1, MST1R, NCR3, NFKBIL1, NME6, NOTCH4, NRXN2, PBX2, PLCB3, PRDX5, PRKAR2A, PRKD2, PRRC2A, PRSS16, PSMB8, PSMB9, QRICH1, RASGRP2, RHOA, RPP21, RPS18, RPS6KA4, RSL1D1, RXRB, SEMA3F, SHISA5, SKIC2, SLC26A6, SMO, SNN, SNTB2, SOCS1, STRN4, TAP1, TAP2, TCTA, TDP2, TNF, TNXB, TRAIP, TRIM38, TUBB, UBD, UBE2H, UQCRC1, USP4, VEGFB, VPS4A, WDR6, ZFP57, ZNF589
Column: 41467_2023_36678_MOESM10_ESM.xlsx-Table_S7-Unnamed_1
Caption: mapping of deleterious coding variants with the combined annotation-dependent depletion (CADD) score (posMapMaxCADD ≥ 12.3**7**)  Supplementary Data 7

Genes (353): ABCF1, ABHD16A, ABT1, ACOT13, ADAD1, AFG2A, AGER, AGPAT1, AIF1, ALDH5A1, AMIGO3, AMT, ANKRD50, APEH, APOM, ARIH2, ARMH2, ATF6B, ATP6V1G2, ATRIP, B3GALT4, BAD, BAG6, BAK1, BBS12, BLTP1, BRD2, BSN, BTN1A1, BTN2A1, BTN2A2, BTN3A1, BTN3A2, BTN3A3, BTNL2, C2, C3orf62, C4A, C4B, C6orf136, C6orf15, C6orf47, C6orf62, CALU, CARF, CARMIL1, CATSPERZ, CCDC51, CCDC71, CCDC88B, CCHCR1, CCNA2, CD28, CDC25A, CDHR4, CDSN, CELSR3, CEP41, CFB, CHTF8, CIMIP7, CISH, CLEC16A, CLIC1, COL11A2, COL7A1, CSNK2B, CTLA4, CUTA, CYP20A1, CYP21A2, DAG1, DALRD3, DAXX, DCDC2, DDAH2, DDR1, DDX39B, DNAJC4, DOCK3, DXO, DYRK1A, EGFL8, EHMT2, ERCC4, ESRRA, ETS2, EXOSC9, FAM117B, FAT4, FERMT3, FGF2, FKBP2, FKBPL, FKRP, FLNC, FLOT1, FLRT1, GABBR1, GARIN1B, GMNN, GMPPB, GNAT1, GPANK1, GPSM3, GPX1, GPX5, GPX6, GSPT1, GTF2H4, H1-1, H1-2, H1-3, H1-5, H1-6, H2AC1, H2AC11, H2AC13, H2AC6, H2AC7, H2BC1, H2BC11, H2BC12, H2BC13, H2BC15, H2BC4, H2BC5, H3C12, H3C4, H4C11, H4C3, H4C8, HAS3, HEMK1, HFE, HILPDA, HLA-A, HLA-B, HLA-C, HLA-DMA, HLA-DMB, HLA-DOB, HLA-DPA1, HLA-DPB1, HLA-DQA1, HLA-DQA2, HLA-DQB1, HLA-DQB2, HLA-DRA, HLA-DRB1, HLA-DRB5, HLA-E, HLA-F, HLA-G, HMGN4, HSD17B8, HSPA1A, HSPA1B, HSPA1L, HYAL3, IER3, IHO1, IL2, IL21, IMPDH1, IMPDH2, INKA1, IP6K1, IP6K2, IRF5, KCNJ15, KIAA0319, KLHDC8B, LAMB2, LITAF, LSM2, LST1, LTA, LTB, LY6G5B, LY6G5C, LY6G6C, LY6G6D, LY6G6F, LY6G6F-LY6G6D, MAPKAPK3, MAS1L, MCCD1, MDC1, METTL2B, MICA, MICB, MOG, MON1A, MPIG6B, MSH5, MST1, MST1R, MUC21, MUC22, MUCL3, NBEAL1, NCKIPSD, NCR3, NDUFAF3, NELFE, NEU1, NFKBIL1, NICN1, NKAPL, NME6, NOTCH4, NPRL2, NRF1, NRXN2, NUDT6, OR12D3, OR2B2, OR2B6, OR2H2, OR2J3, P4HTM, PBX2, PDF, PFKFB4, PGBD1, PHF1, PLCB3, PMM2, POM121L2, POU5F1, PPP1R14B, PPP1R18, PPT2, PRDX5, PRKAR2A, PRKD2, PRM1, PRM2, PRM3, PRMT7, PRRC2A, PRRT1, PRSS16, PSMB8, PSMB9, PSORS1C1, PSORS1C2, QARS1, QRICH1, RAPH1, RASGRP2, RBM28, RBM6, RHOA, RING1, RIPOR2, RMI2, RNF123, RNF39, RNF5, RPP21, RPS18, RPS6KA4, RSL1D1, RXRB, SAPCD1, SCAND3, SCGN, SEMA3F, SFTA2, SHISA5, SKIC2, SLC17A1, SLC17A2, SLC17A3, SLC17A4, SLC1A5, SLC25A20, SLC26A6, SLC39A7, SLC44A4, SMKR1, SMO, SNN, SNTB2, SOCS1, SPRY1, STRIP2, STRN4, SYNGAP1, TANGO6, TAP1, TAP2, TCF19, TCTA, TDP2, TERF2, TMA7, TMEM186, TMEM89, TNF, TNP2, TNPO3, TNXB, TRAIP, TREX1, TRIM10, TRIM26, TRIM27, TRIM31, TRIM38, TRIM40, TRMT112, TRPC3, TSBP1, TSPAN33, TUBB, TUSC2, TXNDC11, UBA7, UBD, UBE2H, UCN2, UQCRC1, USP19, USP4, UTP4, VARS1, VARS2, VEGFB, VPS4A, VWA7, WDR46, WDR6, WHR1, ZBTB12, ZFP57, ZKSCAN3, ZKSCAN4, ZKSCAN8, ZMYND10, ZNF165, ZNF184, ZNF311, ZNF322, ZNF391, ZNF589, ZSCAN12, ZSCAN16, ZSCAN23, ZSCAN31, ZSCAN9
Column: 41467_2023_36678_MOESM9_ESM.xlsx-Table_S6-Unnamed_0; 41467_2023_36678_MOESM21_ESM.xlsx-Table_S18-Unnamed_0
Caption: structure based on European ancestry of 1000 Genome Project phase 3 (“Methods”). We prioritized 40**6**  Supplementary Data 6

Genes (379): ABCF1, ABHD16A, ABT1, ACOT13, ADAD1, AFG2A, AGER, AGPAT1, AIF1, ALDH5A1, AMIGO3, AMT, ANKRD50, APEH, APOM, ARIH2, ARMH2, ATF6B, ATP6V1G2, ATRIP, B3GALT4, BAD, BAG6, BAK1, BBS12, BLTP1, BRD2, BSN, BTN1A1, BTN2A1, BTN2A2, BTN3A1, BTN3A2, BTN3A3, BTNL2, C2, C3orf62, C4A, C4B, C6orf136, C6orf15, C6orf47, C6orf62, CALU, CARF, CARMIL1, CATSPERZ, CCDC51, CCDC71, CCDC88B, CCHCR1, CCNA2, CD28, CDC25A, CDHR4, CDSN, CELSR3, CEP41, CFB, CHTF8, CIMIP7, CISH, CLEC16A, CLIC1, COL11A2, COL7A1, CSNK2B, CTLA4, CUTA, CYP20A1, CYP21A2, DAG1, DALRD3, DAXX, DCDC2, DDAH2, DDR1, DDX39B, DNAJC4, DOCK3, DXO, DYRK1A, EGFL8, EHMT2, ERCC4, ESRRA, ETS2, EXOSC9, FAM117B, FAT4, FERMT3, FGF2, FKBP2, FKBPL, FKRP, FLNC, FLOT1, FLRT1, GABBR1, GARIN1B, GMNN, GMPPB, GNAT1, GPANK1, GPSM3, GPX1, GPX5, GPX6, GSPT1, GTF2H4, H1-1, H1-2, H1-3, H1-5, H1-6, H2AC1, H2AC11, H2AC12, H2AC13, H2AC14, H2AC15, H2AC16, H2AC17, H2AC4, H2AC6, H2AC7, H2AC8, H2BC1, H2BC11, H2BC12, H2BC13, H2BC14, H2BC15, H2BC17, H2BC3, H2BC5, H2BC9, H3C1, H3C10, H3C11, H3C12, H3C2, H3C3, H3C4, H3C6, H3C7, H3C8, H4C1, H4C11, H4C12, H4C13, H4C2, H4C3, H4C4, H4C5, H4C6, H4C7, H4C8, H4C9, HAS3, HEMK1, HFE, HILPDA, HLA-A, HLA-B, HLA-C, HLA-DMA, HLA-DMB, HLA-DOB, HLA-DPA1, HLA-DPB1, HLA-DQA1, HLA-DQA2, HLA-DQB1, HLA-DQB2, HLA-DRA, HLA-DRB1, HLA-DRB5, HLA-E, HLA-F, HLA-G, HMGN4, HSD17B8, HSPA1A, HSPA1B, HSPA1L, HYAL3, IER3, IHO1, IL2, IL21, IMPDH1, IMPDH2, INKA1, IP6K1, IP6K2, IRF5, KCNJ15, KIAA0319, KLF14, KLHDC8B, LAMB2, LITAF, LSM2, LST1, LTA, LTB, LY6G5B, LY6G5C, LY6G6C, LY6G6D, LY6G6F, MAPKAPK3, MAS1L, MCCD1, MDC1, METTL2B, MICA, MICB, MOG, MON1A, MPIG6B, MSH5, MST1, MST1R, MUC21, MUC22, MUCL3, NBEAL1, NCKIPSD, NCR3, NDUFAF3, NELFE, NEU1, NFKBIL1, NICN1, NKAPL, NME6, NOTCH4, NPRL2, NRF1, NRXN2, NUDT6, OR12D3, OR2B2, OR2B6, OR2H2, OR2J3, P4HTM, PBX2, PDF, PFKFB4, PGBD1, PHF1, PLCB3, PMM2, POM121L2, POU5F1, PPP1R14B, PPP1R18, PPT2, PRDX5, PRKAR2A, PRKD2, PRM1, PRM2, PRM3, PRMT7, PRRC2A, PRRT1, PRSS16, PSMB8, PSMB9, PSORS1C1, PSORS1C2, QRICH1, RAPH1, RASGRP2, RBM28, RBM6, RHOA, RING1, RIPOR2, RMI2, RNF123, RNF39, RNF5, RPP21, RPS18, RPS6KA4, RSL1D1, RXRB, SAPCD1, SCAND3, SCGN, SEMA3F, SFTA2, SHISA5, SKIC2, SLC17A1, SLC17A2, SLC17A3, SLC17A4, SLC1A5, SLC25A20, SLC26A6, SLC39A7, SLC44A4, SMKR1, SMO, SNN, SNTB2, SOCS1, SPRY1, STRIP2, STRN4, SYNGAP1, TANGO6, TAP1, TAP2, TCF19, TCTA, TDP2, TERF2, TMA7, TMEM186, TMEM89, TNF, TNP2, TNPO3, TNXB, TRAIP, TREX1, TRIM10, TRIM26, TRIM27, TRIM31, TRIM38, TRIM40, TRMT112, TRPC3, TSBP1, TSPAN33, TUBB, TUSC2, TXNDC11, UBA7, UBD, UBE2H, UCN2, UQCRC1, USP19, USP4, UTP4, VARS1, VARS2, VEGFB, VPS4A, VWA7, WDR46, WDR6, WHR1, ZBTB12, ZFP57, ZKSCAN3, ZKSCAN4, ZKSCAN8, ZMYND10, ZNF165, ZNF184, ZNF311, ZNF322, ZNF391, ZNF589, ZSCAN12, ZSCAN16, ZSCAN23, ZSCAN31, ZSCAN9
Column: 41467_2023_36678_MOESM9_ESM.xlsx-Table_S6-Unnamed_1; 41467_2023_36678_MOESM21_ESM.xlsx-Table_S18-Unnamed_2
Caption: structure based on European ancestry of 1000 Genome Project phase 3 (“Methods”). We prioritized 40**6**  Supplementary Data 6

Genes (381): ABCF1, ABHD16A, ABT1, ACOT13, ADAD1, AFG2A, AGER, AGPAT1, AIF1, ALDH5A1, AMIGO3, AMT, ANKRD50, APEH, APOM, ARIH2, ARMH2, ATF6B, ATP6V1G2, ATRIP, B3GALT4, BAD, BAG6, BAK1, BBS12, BLTP1, BRD2, BSN, BTN1A1, BTN2A1, BTN2A2, BTN3A1, BTN3A2, BTN3A3, BTNL2, C2, C3orf62, C4A, C4B, C6orf136, C6orf15, C6orf47, C6orf62, CALU, CARF, CARMIL1, CATSPERZ, CCDC51, CCDC71, CCDC88B, CCHCR1, CCNA2, CD28, CDC25A, CDHR4, CDSN, CELSR3, CEP41, CFB, CHTF8, CIMIP7, CISH, CLEC16A, CLIC1, COL11A2, COL7A1, CSNK2B, CTLA4, CUTA, CYP20A1, CYP21A2, DAG1, DALRD3, DAXX, DCDC2, DDAH2, DDR1, DDX39B, DNAJC4, DOCK3, DXO, DYRK1A, EGFL8, EHMT2, ERCC4, ESRRA, ETS2, EXOSC9, FAM117B, FAT4, FERMT3, FGF2, FKBP2, FKBPL, FKRP, FLNC, FLOT1, FLRT1, FNDC3A, GABBR1, GARIN1B, GMNN, GMPPB, GNAT1, GPANK1, GPSM3, GPX1, GPX5, GPX6, GSPT1, GTF2H4, H1-1, H1-2, H1-3, H1-5, H1-6, H2AC1, H2AC11, H2AC12, H2AC13, H2AC14, H2AC15, H2AC16, H2AC17, H2AC4, H2AC6, H2AC7, H2AC8, H2BC1, H2BC11, H2BC12, H2BC13, H2BC14, H2BC15, H2BC17, H2BC3, H2BC5, H2BC9, H3C1, H3C10, H3C11, H3C12, H3C2, H3C3, H3C4, H3C6, H3C7, H3C8, H4C1, H4C11, H4C12, H4C13, H4C2, H4C3, H4C4, H4C5, H4C6, H4C7, H4C8, H4C9, HAS3, HEMK1, HFE, HILPDA, HLA-A, HLA-B, HLA-C, HLA-DMA, HLA-DMB, HLA-DOB, HLA-DPA1, HLA-DPB1, HLA-DQA1, HLA-DQA2, HLA-DQB1, HLA-DQB2, HLA-DRA, HLA-DRB1, HLA-DRB5, HLA-E, HLA-F, HLA-G, HMGN4, HSD17B8, HSPA1A, HSPA1B, HSPA1L, HYAL3, IER3, IHO1, IL2, IL21, IMPDH1, IMPDH2, INKA1, IP6K1, IP6K2, IRF5, KCNJ15, KIAA0319, KLF14, KLHDC8B, LAMB2, LITAF, LSM2, LST1, LTA, LTB, LY6G5B, LY6G5C, LY6G6C, LY6G6D, LY6G6F, LY6G6F-LY6G6D, MAPKAPK3, MAS1L, MCCD1, MDC1, METTL2B, MICA, MICB, MOG, MON1A, MPIG6B, MSH5, MST1, MST1R, MUC21, MUC22, MUCL3, NBEAL1, NCKIPSD, NCR3, NDUFAF3, NELFE, NEU1, NFKBIL1, NICN1, NKAPL, NME6, NOTCH4, NPRL2, NRF1, NRXN2, NUDT6, OR12D3, OR2B2, OR2B6, OR2H2, OR2J3, P4HTM, PBX2, PDF, PFKFB4, PGBD1, PHF1, PLCB3, PMM2, POM121L2, POU5F1, PPP1R14B, PPP1R18, PPT2, PRDX5, PRKAR2A, PRKD2, PRM1, PRM2, PRM3, PRMT7, PRRC2A, PRRT1, PRSS16, PSMB8, PSMB9, PSORS1C1, PSORS1C2, QRICH1, RAPH1, RASGRP2, RBM28, RBM6, RHOA, RING1, RIPOR2, RMI2, RNF123, RNF39, RNF5, RPP21, RPS18, RPS6KA4, RSL1D1, RXRB, SAPCD1, SCAND3, SCGN, SEMA3F, SFTA2, SHISA5, SKIC2, SLC17A1, SLC17A2, SLC17A3, SLC17A4, SLC1A5, SLC25A20, SLC26A6, SLC39A7, SLC44A4, SMKR1, SMO, SNN, SNTB2, SOCS1, SPRY1, STRIP2, STRN4, SYNGAP1, TANGO6, TAP1, TAP2, TCF19, TCTA, TDP2, TERF2, TMA7, TMEM186, TMEM89, TNF, TNP2, TNPO3, TNXB, TRAIP, TREX1, TRIM10, TRIM26, TRIM27, TRIM31, TRIM38, TRIM40, TRMT112, TRPC3, TSBP1, TSPAN33, TUBB, TUSC2, TXNDC11, UBA7, UBD, UBE2H, UCN2, UQCRC1, USP19, USP4, UTP4, VARS1, VARS2, VEGFB, VPS4A, VWA7, WDR46, WDR6, WHR1, ZBTB12, ZFP57, ZKSCAN3, ZKSCAN4, ZKSCAN8, ZMYND10, ZNF165, ZNF184, ZNF311, ZNF322, ZNF391, ZNF589, ZSCAN12, ZSCAN16, ZSCAN23, ZSCAN31, ZSCAN9
Column: 41467_2023_36678_MOESM9_ESM.xlsx-Table_S6-Unnamed_8
Caption: structure based on European ancestry of 1000 Genome Project phase 3 (“Methods”). We prioritized 40**6**  Supplementary Data 6

Genes (6): BSN, IRF5, MANBA, NKX2-3, PUS10, TANGO6
Column: 41467_2023_36678_MOESM14_ESM.xlsx-Table_S11-Unnamed_9
Caption: variants falling into the 95% credible set across eight MTAG-identified GWAS loci (Supplementary Data **11**)  Supplementary Data 11

Genes (380): ABCF1, ABHD16A, ABT1, ACOT13, ADAD1, AFG2A, AGER, AGPAT1, AIF1, ALDH5A1, AMIGO3, AMT, ANKRD50, APEH, APOM, ARIH2, ARMH2, ATF6B, ATP6V1G2, ATRIP, B3GALT4, BAD, BAG6, BAK1, BBS12, BLTP1, BRD2, BSN, BTN1A1, BTN2A1, BTN2A2, BTN3A1, BTN3A2, BTN3A3, BTNL2, C2, C3orf62, C4A, C4B, C6orf136, C6orf15, C6orf47, C6orf62, CALU, CARF, CARMIL1, CATSPERZ, CCDC51, CCDC71, CCDC88B, CCHCR1, CCNA2, CD28, CDC25A, CDHR4, CDSN, CELSR3, CEP41, CFB, CHTF8, CIMIP7, CISH, CLEC16A, CLIC1, COL11A2, COL7A1, CSNK2B, CTLA4, CUTA, CYP20A1, CYP21A2, DAG1, DALRD3, DAXX, DCDC2, DDAH2, DDR1, DDX39B, DNAJC4, DOCK3, DXO, DYRK1A, EGFL8, EHMT2, ERCC4, ESRRA, ETS2, EXOSC9, FAM117B, FAT4, FERMT3, FGF2, FKBP2, FKBPL, FKRP, FLNC, FLOT1, FLRT1, GABBR1, GARIN1B, GMNN, GMPPB, GNAT1, GPANK1, GPSM3, GPX1, GPX5, GPX6, GSPT1, GTF2H4, H1-1, H1-2, H1-3, H1-5, H1-6, H2AC1, H2AC11, H2AC12, H2AC13, H2AC14, H2AC15, H2AC16, H2AC17, H2AC4, H2AC6, H2AC7, H2AC8, H2BC1, H2BC11, H2BC12, H2BC13, H2BC14, H2BC15, H2BC17, H2BC3, H2BC5, H2BC9, H3C1, H3C10, H3C11, H3C12, H3C2, H3C3, H3C4, H3C6, H3C7, H3C8, H4C1, H4C11, H4C12, H4C13, H4C2, H4C3, H4C4, H4C5, H4C6, H4C7, H4C8, H4C9, HAS3, HEMK1, HFE, HILPDA, HLA-A, HLA-B, HLA-C, HLA-DMA, HLA-DMB, HLA-DOB, HLA-DPA1, HLA-DPB1, HLA-DQA1, HLA-DQA2, HLA-DQB1, HLA-DQB2, HLA-DRA, HLA-DRB1, HLA-DRB5, HLA-E, HLA-F, HLA-G, HMGN4, HSD17B8, HSPA1A, HSPA1B, HSPA1L, HYAL3, IER3, IHO1, IL2, IL21, IMPDH1, IMPDH2, INKA1, IP6K1, IP6K2, IRF5, KCNJ15, KIAA0319, KLF14, KLHDC8B, LAMB2, LITAF, LSM2, LST1, LTA, LTB, LY6G5B, LY6G5C, LY6G6C, LY6G6D, LY6G6F, LY6G6F-LY6G6D, MAPKAPK3, MAS1L, MCCD1, MDC1, METTL2B, MICA, MICB, MOG, MON1A, MPIG6B, MSH5, MST1, MST1R, MUC21, MUC22, MUCL3, NBEAL1, NCKIPSD, NCR3, NDUFAF3, NELFE, NEU1, NFKBIL1, NICN1, NKAPL, NME6, NOTCH4, NPRL2, NRF1, NRXN2, NUDT6, OR12D3, OR2B2, OR2B6, OR2H2, OR2J3, P4HTM, PBX2, PDF, PFKFB4, PGBD1, PHF1, PLCB3, PMM2, POM121L2, POU5F1, PPP1R14B, PPP1R18, PPT2, PRDX5, PRKAR2A, PRKD2, PRM1, PRM2, PRM3, PRMT7, PRRC2A, PRRT1, PRSS16, PSMB8, PSMB9, PSORS1C1, PSORS1C2, QRICH1, RAPH1, RASGRP2, RBM28, RBM6, RHOA, RING1, RIPOR2, RMI2, RNF123, RNF39, RNF5, RPP21, RPS18, RPS6KA4, RSL1D1, RXRB, SAPCD1, SCAND3, SCGN, SEMA3F, SFTA2, SHISA5, SKIC2, SLC17A1, SLC17A2, SLC17A3, SLC17A4, SLC1A5, SLC25A20, SLC26A6, SLC39A7, SLC44A4, SMKR1, SMO, SNN, SNTB2, SOCS1, SPRY1, STRIP2, STRN4, SYNGAP1, TANGO6, TAP1, TAP2, TCF19, TCTA, TDP2, TERF2, TMA7, TMEM186, TMEM89, TNF, TNP2, TNPO3, TNXB, TRAIP, TREX1, TRIM10, TRIM26, TRIM27, TRIM31, TRIM38, TRIM40, TRMT112, TRPC3, TSBP1, TSPAN33, TUBB, TUSC2, TXNDC11, UBA7, UBD, UBE2H, UCN2, UQCRC1, USP19, USP4, UTP4, VARS1, VARS2, VEGFB, VPS4A, VWA7, WDR46, WDR6, WHR1, ZBTB12, ZFP57, ZKSCAN3, ZKSCAN4, ZKSCAN8, ZMYND10, ZNF165, ZNF184, ZNF311, ZNF322, ZNF391, ZNF589, ZSCAN12, ZSCAN16, ZSCAN23, ZSCAN31, ZSCAN9
Column: 41467_2023_36678_MOESM21_ESM.xlsx-Table_S18-Unnamed_3
Caption: interleukin-2-alpha binder used for cutaneous T-cell lymphoma (z = −5.443); vitamin E (z = −1.9**18**)  Supplementary Data 18

Paper: PMC9958016
